Paper: PMC3965402
Gene lists read by software from the paper's tables and supplementary files (Rummagene). Names were converted to human gene symbols, whatever the organism studied; row order is not kept.

Column: pone.0091886.s003.docx-0-Gene_Symbol
Caption: two groups, such differences were not robust enough to generate an acceptable p value (**Table S3**)  Differential gene expression between survivors at D0 and survivors at D7. Only genes presenting at least a 1.7 fold change are reported.(DOCX)  Click here for additional data file
Genes (343): ABCA13, ABRA, ACACB, ACP1, ACSL6, ADAM20, ADAMTS1, ADAMTS2, ADAMTS3, ADAMTS4, ADCY2, AHSP, ALDH1A1, ANK1, ANKRD22, ANLN, ANXA13, APOL6, ARCN1, ARG1, ARHGAP10, ARVCF, ASPM, ATRN, AZGP1, BIRC5, BMP3, BNC1, BNC2, BPGM, BPIFB6, CADM2, CALML5, CAMP, CAPN14, CAPS2, CASP12, CASP8, CBX2, CCL2, CCL7, CCNB2, CCR9, CD28, CDCA2, CDH26, CDH5, CDK15, CDKN3, CDO1, CELA1, CELA3B, CELF3, CEMIP2, CENPA, CEP55, CETP, CFB, CHI3L1, CHIT1, CIT, CKMT2, CLIC3, CLIP4, CLN5, CLRN3, CMTM8, CNGB3, CNTN2, CNTNAP2, CNTNAP3, COMP, CPZ, CR1, CRIPTO, CRISP1, CRISP2, CRYBA1, CRYGA, CSMD2, CYP1A2, CYP26A1, CYP4F11, CYP4F3, DACH2, DCTN1, DDX53, DEFB106A, DEPDC1, DHDDS, DIAPH3, DLEC1, DMD, DPP4, DPT, DRC2, DTX1, EDNRB, ELL3, EPB41L4A, EPB42, EPHA4, EPHA5, ERAP1, EXOSC6, FAM20A, FECH, FGF12, FGF7, FGF9, FHL5, FILIP1, FNDC3A, FOXP2, FSCN1, GABRB3, GAD2, GALC, GATA3, GCKR, GDAP1, GGH, GIMAP5, GINS1, GINS4, GIT1, GK2, GNAO1, GP5, GPR37, GPSM2, GREM2, GSTM3, GTF2I, GUCY2C, GYPA, GYS2, HASPIN, HBD, HILPDA, HIP1, HMG20A, HP, HPR, HSF2BP, HTRA3, IBSP, ICA1L, ICE2, IFI27, IFNA10, IFNL3, IL17RB, IL2RA, INSRR, ITGAD, ITIH5, ITK, IZUMO1, JCHAIN, KAT6B, KBTBD12, KBTBD6, KCNMB2, KLHL24, KLRC2, KMT5B, KRT1, KRTAP1-1, LAX1, LEF1, LGALS13, LGI2, LONRF1, LOXL4, LRAT, LRATD1, LRATD2, LRRTM2, LSM14B, LTF, LUZP4, MAGEB4, MAGEC2, MAGI1, MARCO, MARS2, MATN3, MBNL3, MCAT, MED17, MFAP3, MLLT6, MMP1, MMP3, MOCS3, MPO, MRPS11, MS4A8, MTHFD2L, MTNR1B, MUC13, MXRA8, MYL4, NAALAD2, NCKIPSD, NF1, NFIX, NHLRC2, NIPA1, NLRP13, NLRP5, NOM1, NPAT, NPR3, NRXN1, NT5C1B, NT5DC3, ODF2L, OLIG1, OTUD4, PADI1, PAX3, PCOLCE2, PDPN, PER3, PERP, PF4V1, PGC, PHKA1, PHLDB2, PIMREG, PITPNM3, PKIB, PLAAT1, PLCE1, PLCZ1, PLIN1, PLN, PLPP5, PLXNA2, PMCH, POFUT1, POLK, POPDC3, POU4F3, PPARG, PPARGC1A, PPP1R14C, PRKAB2, PRKAG3, PRMT8, PSCA, PTPN21, QRSL1, RALY, RAPGEF4, RASGRF1, RASSF8, RETN, RFC1, RGPD2, RNF43, RSPH4A, RSPO3, RTP1, RTTN, RWDD2A, SCN10A, SCRG1, SEMA3E, SEMA6D, SEMA7A, SEMG2, SENP6, SERPINB12, SERPINC1, SF3B4, SGCD, SH2D1B, SHPRH, SLC22A3, SLC22A9, SLC25A10, SLC26A4, SLC4A11, SLC4A4, SLC5A6, SLC6A8, SLFN13, SPDYA, SPRR4, SPSB1, SPTA1, SREK1, ST8SIA1, STAT4, STXBP6, SYMPK, SYTL2, TBC1D16, TBX15, TBX21, TCF7L2, TDRD6, TEX13B, TEX14, TIE1, TJP1, TMC6, TMT1B, TNRC6A, TNS1, TOP2A, TRIM32, TRIM51, TRIM59, TRIM65, TSPAN5, TSSK2, TTC8, TTLL7, TULP4, UBE2C, UGT1A8, ULBP1, USH2A, USP13, USP49, VAV2, VSIG4, WDR76, WNT8A, XG, YAP1, ZC3H12D, ZNF138, ZNF14, ZNF507, ZNF512, ZNF566, ZNF682, ZRANB3

Column: pone.0091886.s004.docx-0-Gene_Symbol
Caption: processes. For non-survivors, despite the fact that gene expression differences were not robust either (**Table S4**)  Differential gene expression between non-survivors at D0 and non-survivors at D7. Only genes presenting at least a 1.7 fold change are reported.(DOCX)  Click here for additional data file
Genes (243): ABCA1, ABCA13, ACVR2A, ADGRE1, ADGRF5, ADORA2A, ADORA3, AHSP, ALAS2, ALB, ALDH1A1, ANKRD22, ANO6, AQP1, ARG1, ARHGDIA, ARL5B, ARMC9, ATF3, ATG14, ATP2B1, ATP6V0A4, ATP6V1G3, B3GALT5, B4GALT2, B4GALT5, BACH1, BATF3, CA1, CALN1, CAMKV, CAMP, CBLN2, CCDC27, CCL15, CCL2, CCL23, CCL7, CCR1, CCRL2, CD177, CD74, CDH13, CDH19, CDHR1, CEACAM1, CEACAM8, CEP295, CFB, CH25H, CHI3L1, CLEC5A, CLSTN2, CNTNAP4, CPEB2, CRIPTO3, CSF3, CXADR, CXCL10, CXCL2, CXCL3, CYP4F3, DEFA3, DMXL2, DNAH5, DNAJB4, DOCK4, DQX1, DUOX1, ECHDC3, ECSCR, EDA, EGR3, EPB42, ERVFRD-1, ESYT3, ETNK2, FAM20A, FAM78B, FGA, FLT1, FLT3, FLT4, FN1, FST, GBP1, GJB2, GKN2, GPR84, GPR88, GPT2, GRB10, HBA2, HBD, HBM, HES1, HIF3A, HLA-DQA2, HLF, HNMT, HOXA9, HSD17B13, IFI27, IFI44L, IFIT1, IFIT2, IFIT3, IFNB1, IL18R1, IL18RAP, IL1A, IL1R2, IL1RN, IL23A, IL6, INSIG1, IQCF1, IRX3, ITGA1, JCHAIN, KCNA3, KCNE3, KCNIP4, KCNJ2, KL, KLF5, KLHDC4, KLHL14, KNL1, KRT1, LAMB3, LCN2, LHFPL2, LIMK2, LONRF1, LRRC27, LRRC7, LTF, MAOA, MAP10, MAPK6, MARCO, MDM4, MSC, MSS51, MYOF, N4BP1, NEIL3, NEK1, NFKB1, NTRK2, NUCKS1, NUP58, OAS3, OASL, OLAH, OLFM1, OLFM4, OLR1, OMG, OPCML, P4HA3, PAPOLB, PARP14, PATJ, PCSK9, PDE5A, PDGFRA, PELI1, PFKFB2, PHACTR1, PIP4K2B, PKD2, PLAGL2, PLD1, PLP1, PTGER4, PTPN11, PTX3, RABGEF1, RAPGEF2, RASAL2, RASGEF1B, RBMY1B, REN, RGCC, RHOU, RIN2, RNF19B, RRAD, SAA1, SAMSN1, SAP30, SCML1, SDC2, SDR9C7, SELENBP1, SERPINB9, SIGLEC1, SIX4, SLC16A6, SLC2A6, SLC35D3, SLC35G2, SLC39A8, SLC5A12, SMPDL3A, SNAI1, SSTR2, STEAP4, STXBP2, SYNPO2, TFAP4, TMEM119, TMEM33, TMEM45A, TNF, TNFAIP6, TNIP3, TNS1, TP53INP2, TPD52L3, TPST1, TRAF1, TREM1, TTLL7, UBE2E1, UEVLD, UGT3A1, USP22, USP3, VPS13B, VPS13C, WBP2NL, WDR76, WNT5A, YWHAE, ZBTB16, ZNF155, ZNF17, ZNF517, ZNF697, ZNF701

Column: pone.0091886.s005.docx-0-Gene_Symbol
Caption: (GO:0002504) (Table 4). Global results comparing survivors and non-survivors on D7 are reported in **Table S5**  Differential gene expression between survivors at D7 and non-survivors at D7. Only genes presenting at least a 1.7 fold change and p value <0.05 are reported.(DOCX)  Click here for additional data file
Genes (616): ABCB9, ABCC3, ABCC4, ABLIM1, ACAP3, ACER3, ACOT4, ACSS2, ACTL7A, ADAMTS4, ADCK1, ADGRE1, ADPRH, AEBP1, AFF4, AGBL4, AGMAT, AGPAT2, AIFM2, AIPL1, AJUBA, AK5, AKR1C3, AMOT, ANGPT1, ANGPTL4, ANK3, ANKRD22, ANKRD55, ANKS6, ANO1, ANO6, AP3B2, AP3M2, APOBEC3A, AQP7, ARHGEF10, ARHGEF28, ARHGEF5, ARL4C, ASNS, ASPHD1, ASPM, ATM, ATP1A2, AUTS2, AXIN2, BAIAP2, BAIAP2L2, BARHL2, BATF2, BBS5, BBS7, BCAR3, BCAS1, BCL11B, BCL2, BET1, BEX2, BMP2K, BMP4, BNC2, BOD1L1, BPI, BPIFC, BRWD1, BTG2, C1QL2, CA2, CACNG2, CAD, CADM1, CAMP, CAPN12, CAPN14, CAPS2, CATSPERT, CAV1, CBLN1, CCDC34, CCDC66, CCL11, CCL8, CCN6, CCNB2, CCND2, CCR3, CCR7, CD101, CD27, CD74, CD86, CDC50B, CDCA2, CDH19, CDH4, CDH5, CDHR5, CDKN1A, CEACAM3, CELF3, CENPA, CEP68, CEP72, CFAP57, CHD7, CIBAR1, CIBAR2, CIMAP1C, CIT, CKMT2, CKS1B, CLC, CLCN3, CLDN8, CLEC12A, CLEC2L, CLEC4A, CLEC5A, CLEC7A, CNGA4, CNTNAP2, COL25A1, COL4A6, CPEB2, CRLF1, CSRP3, CST6, CTLA4, CTNND1, CTSA, CTSS, CXADR, CXXC4, CYFIP2, CYLC2, CYP26B1, DACT1, DAZL, DCTN1, DEFA4, DMRT3, DMRTC1, DMTN, DMXL2, DNAI1, DNAJC14, DOCK9, DPP4, DTX1, DZIP1L, EBF3, EDA, EDA2R, EFCAB3, EGR1, EID3, EIF5A2, ELSPBP1, EN1, ENPP6, EPHA3, EPHX2, ERAP1, ERC1, ERVW-1, EVC, EVL, EXOSC6, FA2H, FADD, FAM90A1, FANK1, FATE1, FBXL16, FCGBP, FCRL5, FGA, FGD5, FGF5, FGF7, FGFR1, FHIT, FILIP1, FLG, FLT3LG, FMO3, FNDC4, FOXO3, FOXP2, FOXRED1, FPR2, FRK, FST, FZD3, GABRA2, GABRE, GARIN3, GATA1, GBX2, GC, GCAT, GCC2, GCSAM, GDNF, GK, GLCCI1, GLI2, GLIPR1L1, GM2A, GNAS, GOLGA6B, GOLGA8A, GOLGA8B, GORASP1, GPR150, GPR88, GPRASP1, GPSM2, GRAP, GRID1, GSG1, GSR, H1-5, H2AJ, H2BC26, HASPIN, HBD, HDC, HDHD3, HDLBP, HLA-DMA, HLA-DQA1, HLA-DRA, HLA-DRB1, HLA-DRB3, HOXA1, HOXD10, HPSE, HS6ST2, HSD17B12, HSPA4L, HTR6, HYAL4, HYDIN, ICOSLG, IFI27, IFI44, IFIT1, IHO1, IL17RB, IL2RA, IRX5, ITGA1, ITGB1BP2, ITGBL1, ITK, ITLN1, ITSN1, KANK2, KCNJ1, KCNK17, KCNT1, KIF3C, KIF5C, KIF9, KIR2DL2, KIR2DL5A, KIR2DS2, KIR2DS4, KIR3DL2, KLHDC4, KLK13, KLRC2, KRT18, KRT2, KRTAP9-4, KY, KYNU, LAMC2, LAP3, LCN2, LDHD, LEF1, LEPR, LEPROT, LGALS13, LGALS8, LIFR, LILRA3, LMCD1, LOXHD1, LRRC43, LRRK2, LRRN3, LTBP3, LTF, LTO1, LZTS1, MAL, MAP2, MBNL3, MBOAT2, MDGA1, MDH1B, MECOM, MED17, MICAL2, MICU3, MLLT6, MORC4, MPP7, MPZL1, MS4A8, MTAP, MTHFD1L, MTNR1B, MYO1B, MYOC, NAA40, NAALAD2, NAB1, NANP, NBN, NCAM1, NCOA4, NCOR1, NCR1, NCR3, NDFIP2, NDUFA5, NECTIN3, NEFL, NEK1, NELL2, NET1, NF1, NIPA1, NLRP13, NLRP7, NME5, NOX4, NPAS1, NPNT, NR0B2, NR1H2, NR3C2, NR4A3, NRG2, NRSN1, NTN1, NTRK2, NUBP2, NUP58, NXPH2, OAS3, OAZ3, OCIAD2, ODF2L, OLFM1, OLIG1, OPCML, OR3A2, OR4N4, OSGEPL1, OTOA, OTUD3, P3H3, P4HA3, PA2G4, PACSIN1, PACSIN2, PARP3, PARVB, PASK, PCDHA9, PCDHB5, PCDHGB2, PCED1B, PDCD10, PDE5A, PDE6H, PDE7A, PDP1, PEA15, PER3, PF4V1, PHF5A, PHKA1, PHLDB2, PIK3CB, PKHD1, PLCH2, PLD1, PLD3, PLEKHA1, PLEKHA2, PLEKHB1, PLEKHG4, PLEKHH2, PLGLB2, PLXNB3, PLXNC1, PMEPA1, PNMA2, PNPLA4, PNPLA8, POLR3E, POPDC2, POU3F1, POU5F1, PPAT, PPEF2, PPP1R9A, PRF1, PRG4, PRKAG1, PRM2, PRTFDC1, PTGDR2, PTGIS, PTPRB, PYHIN1, QRSL1, RAB15, RAB1A, RAB3A, RAET1E, RAI2, RAPGEF4, RASAL2, RASD1, RASSF8, RBFOX2, RBMS3, RBMY1E, RCAN3, REN, REST, RGPD2, RGPD5, RGS4, RHCE, RHD, RHOT1, RHOXF1, RIMS2, RIOK3, RNF126, RNF150, RNF157, RPGRIP1, RPUSD2, RREB1, RTKN2, RYR3, S100A11, SACK1C, SATB1, SCN3B, SCUBE1, SENP6, SENP8, SERPINB12, SEZ6L2, SFI1, SGSM1, SH2D1B, SH2D3A, SH3PXD2A, SHANK1, SHH, SHOX, SHPRH, SIAH2, SIGLEC1, SKAP1, SLC10A4, SLC25A37, SLC26A1, SLC2A2, SLC35G2, SLC6A20, SLC6A9, SLFNL1, SMG6, SMOX, SMPD3, SMYD1, SMYD3, SMYD4, SNAI2, SNAPC1, SNPH, SNTB1, SNTG2, SOCS6, SORCS3, SPAG8, SPANXA1, SPATA6, SPIN3, SPOCK2, SPRR4, SPTBN1, SRCAP, SRGAP2, SRPX, ST3GAL4, ST3GAL6, STARD8, STIM2, STMN1, STMN3, STXBP2, SULT4A1, SUN3, SYNJ2, SYNRG, TAFA1, TAGAP, TAGLN2, TAS2R50, TBC1D12, TBC1D19, TBC1D23, TBX4, TBX5, TCEA3, TCF7, TCF7L1, TCN1, TEF, TEKT2, TEP1, TEX13A, TEX14, TGFB3, THEM4, THRSP, TLR1, TLR4, TM4SF18, TMC8, TMEFF2, TMEM107, TMEM135, TMEM25, TMEM81, TMOD4, TMSB4Y, TMTC1, TNFRSF11A, TNFSF15, TNNI3K, TOM1L1, TONSL, TOP2A, TPD52L3, TPTE, TRA2A, TREM1, TRIB2, TRIM9, TRPC1, TRPM3, TSC22D2, TSLP, TSPYL1, TSPYL6, TTC12, TTC28, TULP3, TXK, TXNDC9, UBALD2, UBASH3A, UBE2C, UBE2H, UBOX5, UGT2B10, UGT2B28, UGT8, ULBP2, USP3, USP9Y, UTY, VAMP1, VGLL2, VIT, VPS41, VSX1, VWF, WASL, WDR76, WLS, WNT5A, WT1, WWTR1, XKRX, XPO6, YWHAE, ZBTB10, ZIC5, ZNF101, ZNF248, ZNF296, ZNF383, ZNF449, ZNF468, ZNF613, ZNF644, ZNF680, ZNF701, ZNF708, ZPBP2

Column: pone.0091886.s001.docx-0-Gene_symbol
Caption: (D0) and healthy individuals: 104 were up-regulated and 49 were down-regulated in septic patients (**Table S1**)  Differential gene expression between septic patients at the time of diagnosis (D0) and healthy controls. Only genes exhibiting a fold change of at least 1.7 and a p-value <0.05 are reported.(DOCX)  Click here for additional data file
Genes (148): ACP3, ADAMTS1, ADM, ADORA2B, AGFG1, AHR, AMOT, AQP9, ASGR2, ATP9A, B4GALT5, BAIAP3, BCL2A1, BLOC1S1, CAPN12, CCDC102A, CCL3L3, CCL4, CCR1, CD160, CD55, CD93, CDKN1C, CDKN2B, CEMIP2, CLEC4D, CLU, CR1, CTSD, CXCL2, CXCL3, CXCL8, DDX28, DGAT2, DRC2, DRC8, DSE, DYRK2, DYSF, EAF1, EEIG1, EID3, EPHA2, ETS2, F5, FAM20A, FASLG, FBXL16, FCRL3, FPR2, FUT4, GAS6, GAS7, GCH1, GNA15, HERPUD1, HPS6, HTRA4, ICAM1, IDH1, IER5L, IFIT5, IGFBP7, IGSF10, IL1B, ING1, IPPK, IRAG1, JMJD6, KLF5, KLHL2, KLRC1, KLRC3, KREMEN1, KRTAP8-1, LDLR, LIN7A, LPAR5, LPAR6, MAFB, MCEMP1, MGST1, MS4A4A, MUC1, MXD1, MYL6B, NAMPT, NCAM1, NFKBIZ, NLRP3, NRAS, NT5DC2, OPLAH, PDE4B, PHLDA1, PIGA, PLAC8, PLEK, PLEKHG1, PLEKHG3, PNPLA8, PPP1R15A, PTAFR, PTGR1, PTPRE, RAB1A, RIPK2, RNASE2, RNASE3, RNF113A, RPAP1, S100A11, S100A12, SERTAD3, SH2D1B, SLC16A7, SLC22A4, SNAI1, SOD2, SPRY1, STAB1, SULT1B1, TAF13, TBCC, TLR2, TLR4, TMPO, TMT1B, TNF, TNFAIP3, TNNT1, TPPP3, TRAF5, TREM1, TUBB2A, TXNIP, UBAP1, UBE2D1, UBE2J1, WDFY3, ZDHHC11, ZNF329, ZNF367, ZNF555, ZNF567, ZNF57, ZNF627, ZRSR2
